Paper: PMC12381256
Gene lists read by software from the paper's tables and supplementary files (Rummagene). Names were converted to human gene symbols, whatever the organism studied; row order is not kept.

Column: 41398_2025_Article_3493.nxml-Table_1-Gene
Genes (13): PLA2G6, FYN, SIRAL2, SGIP1, REV1, TMEM167A, ST3GAL3, ZSCAN31, CAMK1D, PHF2, CD82, MAP2K4, METTL15
